Paper: PMC12120719
Gene lists read by software from the paper's tables and supplementary files (Rummagene). Names were converted to human gene symbols, whatever the organism studied; row order is not kept.

Column: ADVS-12-2412950-s001.pdf-2-Unnamed_2
Genes (44): AACS, AARS1, ABCC1, ABCC3, ABCD3, ABCF1, ABCF2, ABHD10, ABHD12, ABR, ACACA, ACAD9, ACAT1, ACBD3, ACIN1, ACLY, ACO2, ACOT7, ACOT9, ACOX3, ACP1, ACP2, ACSF2, ACSL1, ACSL3, ACTN1, ACTN4, ACTR1A, ACTR1B, ACTR2, ACTR3, ADA, ADAMTSL1, ADK, ADO, ADPRHL1, ADRM1, ADSL, ADSS2, AFG3L2, AGFG1, SEPTIN11, SEPTIN7, SEPTIN9

Column: ADVS-12-2412950-s001.pdf-13-GOLGA5
Genes (49): GOLGB1, GOLPH3L, GOT1, GOT2, GPD1L, GPD2, GPI, GPRC5A, GPS1, GPX1, GPX2, GPX8, GRHPR, GRPEL1, GSR, GSS, GSTM3, GSTO1, GSTP1, GTF2I, GULP1, GYS1, H1-2, H1-3, H1-4, H1-5, H2AC20, HACD3, HADH, HAGH, HARS1, HCCS, HDGF, HDGFL2, HDGFL3, HDLBP, HEBP1, HECTD1, HELZ2, HERC4, HEXIM1, HGH1, HGS, HIBCH, HIF1AN, HIGD1A, HINT1, HK1, HKDC1

Column: ADVS-12-2412950-s001.pdf-26-RPS2
Genes (50): CNOT9, RPS20, RPS21, RPS23, RPS27, RPS27L, RPS3, RPS3A, RPS6, RPS8, RPS9, RPSA, RRAS2, RRBP1, RSU1, RTCA, RTCB, RTF1, RUVBL1, RUVBL2, S100A10, S100A11, S100A13, S100A16, S100A4, S100A6, S100P, SACM1L, SAMHD1, SAMM50, SAR1B, SARS2, SART3, SBDS, SCAMP4, SCARB2, SCD, SCFD1, SCP2, SCRN1, SCYL1, SDC1, SDF4, SDSL, SEC11A, SEC13, SEC22B, SEC23A, SEC23B, SEC23IP

Column: ADVS-12-2412950-s001.pdf-28-SLMAP
Genes (48): SMARCA1, SMARCC1, SMARCC2, SMC1A, SMC2, SMC3, SMC4, SMN1, SMTN, SND1, SNF8, SNRNP200, SNRNP70, SNRPA, SNRPA1, SNRPC, SNRPD1, SNRPD2, SNRPD3, SNW1, SNX1, SNX25, SNX3, SNX5, SNX6, SNX8, SOD1, SORD, SPAG7, SPAG9, SPATS2L, SPCS1, SPCS2, SPCS3, SPECC1, SPINT2, SPR, SPTAN1, SPTBN1, SPTLC1, SQOR, SRM, SRP14, SRP19, SRP54, SRP68, SRP72, SRP9

Column: ADVS-12-2412950-s001.pdf-34-ZC3H15
Genes (8): CALM3, MMP24OS, ZC3H6, ZC3H7A, ZMPSTE24, ZSCAN29, ZW10, ZYX

Column: ADVS-12-2412950-s001.pdf-36-RPL18
Genes (6): ANXA11, DDX17, FN1, LAP3, PRDX2, PRDX5

Column: ADVS-12-2412950-s001.pdf-76-RUVBL2
Genes (45): ABLIM1, AKR1B10, ARPC1B, ARPC4, BAG2, BASP1, DDX24, DSTN, EIF4B, ENO1, ERH, GSR, HSP90AA1, HSP90AB1, LGALS1, LSM12, MAP4, MFAP1, MOV10, MYCBP, NEXN, NTPCR, PTBP3, RAMAC, RPL11, RPL13A, RPL18A, RPL30, RPL31, RPL35A, RPL37A, RPLP2, RPS13, RPS15A, RPS25, RUVBL1, SF3A1, SLC25A3, SNRPD2, SPATS2L, SRSF7, TFAM, UQCRQ, YWHAZ, ZNF326
